Paper: PMC6475798
Source: Rummagene, which extracts columns of genes from supplementary tables. Genes are given as human symbols even where the study used another organism, and not in the table's order.

Column: JVI.02322-18.nxml--Gene_name
Caption: number of mass values matched/searched, theoretical molecular mass/pI, and expected value, are listed in **Table 1**  Proteins identified by 2-DE and MS analysis to be differentially expressed between EV-A71-infected and noninfected RD cellsKRT9PHBcGRp78VCPVIMZNF836PSMC3SIPA1L1FDFT1PSMC4TUBBDESHNRNPKNDUFS1Hsp27EIF3IPPA1ERp57HSPA9PKM2PHGDHANXA1SPTA1EF2
Genes (21): ANXA1, DES, EEF2, EIF3I, FDFT1, HNRNPK, HSPA9, KRT9, NDUFS1, PDIA3, PHGDH, PKM, PPA1, PSMC3, PSMC4, SIPA1L1, SPTA1, TUBB, VCP, VIM, ZNF836
